Paper: PMC10945276
Gene lists read by software from the paper's tables and supplementary files (Rummagene). Names were converted to human gene symbols, whatever the organism studied; row order is not kept.

Column: mmc1.xlsx-Table_S1-Supplementary_Table_S1_Differentially_expressed_genes_between_tumor_and_normal_tissue
Genes (318): GPT, PLD6, GABRE, ATP13A3, ATP10B, ALG3, TTYH1, HPRT1, SULF2, GALNT10, HS3ST1, CHST7, TM7SF2, SV2A, SLC15A3, TAP2, MTHFD1L, PYGM, PDE4C, PLA2G7, TRPV2, SLC38A7, GALNS, GPD1L, OASL, GGT5, KCNJ11, FADS3, PLCB4, LCAT, MICAL2, ADHFE1, DSE, SCNN1D, PLAAT3, CA9, PDE7A, PTDSS1, TTYH3, NT5E, ATP2C1, CRAT, SLC13A4, MGAT5B, SLC36A1, MINPP1, ACOT9, EPHX2, DHRS9, DEGS2, ALDH1A3, CA13, ATP8A1, SQLE, DGAT2, CYBB, GALNT5, GALNT6, SLC16A9, KMO, ODC1, ATP8A2, ST6GALNAC1, CHST11, INMT, CNGA1, ABCC1, GMDS, ACAT1, ENTPD7, LDHD, KCND1, SLC26A9, TAP1, GALNT2, B4GALT4, MT-ND5, PGM5, TYMP, OAS2, ARSI, IMPDH1, HSD17B6, SLC26A6, TPCN2, CHPF, RENBP, SLC19A1, AQP1, ALDH6A1, DTYMK, SLC6A8, LYZ, HSD11B2, ST6GALNAC2, FADS1, SLC7A8, SLC25A23, KCNK5, SLC26A2, ECHDC3, PTGS2, SLC7A11, MTHFD2, SLC39A4, KCNE4, EXT1, LPIN1, SLC2A1, SMOX, GDPD3, STARD4, CLIC3, PNPLA7, SLC25A25, SLC37A1, TXNRD1, GPT2, BCAT1, SLC25A4, KYNU, ADCY2, ACACB, ACHE, CHSY3, SLC16A7, ACADM, CYP27B1, GGH, NPL, TK1, SOD3, CLYBL, ITPKA, EXT2, PYGL, KCNAB3, CHST3, ACYP1, ABCA1, SLC75A1, COXFA4L2, ITPR3, ENO2, B3GNT9, SLC25A34, SLC4A3, UAP1L1, AQP9, B3GNT4, PTGDS, PDE6G, SLC2A9, ABO, GRIN2D, CHST14, AGPAT4, SLC12A8, GLS, PIK3CD, GGT1, HAS3, OAS3, SCN1B, OAS1, SLC16A6, NUDT11, RHCG, SLC47A2, NIPA1, ATP1B3, SLC16A3, SLC12A5, CHPT1, SLC7A5, B3GNT7, GPX8, SMPD3, LPL, SLC28A3, DIO2, ABCC5, PIPOX, B4GALNT1, SLC20A1, CA2, CLIC6, ALDH1L2, GNE, SLC44A1, GLA, ABCC4, SLC11A1, CLCN4, CDO1, DDHD1, PIK3R1, ATP6V1C2, CH25H, GAMT, SGPP1, MME, ATP2B1, MAN1C1, TRPV3, ETFDH, GMPR, AGL, STRA6, ACOT7, FUCA2, PHYH, CSGALNACT2, NMNAT2, PIP5KL1, NOX4, FLVCR1, FOXRED2, SFXN3, KCNQ4, SLC9A5, ENO3, TYMS, CHST2, SLC16A1, SLC1A4, ARSJ, ALDH1A1, MT-ND1, SLC38A5, FMO1, SMS, DUOX1, SLC3A2, ABCG1, XYLT2, GALNT12, HPGD, AQP3, KCNAB2, FUT2, GPX3, CACNA1H, RRM2, ATP6V1C1, DGKI, ACADSB, UCP3, HAGHL, TRPM2, POFUT1, CHRNA5, ATP2A1, SLC39A14, HK3, CACNA1A, KCNK13, NAGS, GMPS, SCD5, TRPC6, COX7A1, SULT2B1, ME3, CYP26B1, ADA, CLCN2, LPCAT1, ADPGK, LIPG, NUDT1, SPNS1, CHST1, DHCR7, LIPE, HAS2, SLC2A6, ALDH3A1, SLC44A3, B3GAT3, ABCD1, ISYNA1, SULF1, RDH16, AOX1, KCNMB3, CHI3L2, SCLY, SPHK1, SCNN1A, CYP3A5, GATM, CATSPER1, ATP8B3, AOC3, ACSM3, GPX7, ASNS, PFKFB4, KCNC3, SLC1A1, PIGX, SCN8A, SLC7A7, ALDH3B1, SLC25A36, ALOX12, CLIC4, PSPH, MGLL, SLC5A3, GPD1, NAT14, IDO1, GFPT2, MT-ND6, SLC29A4, KCNAB1

Column: mmc1.xlsx-Table_S4-Supplementary_Table_S4_The_249_metabolism_associated_genes_used_for_classification
Genes (249): CTNS, CYB5B, EXT2, GALNT14, C1GALT1, MCEE, NME1, RDH11, EBPL, SLC25A29, DHCR7, ATIC, ABCA7, HADHB, SCNN1D, SYNJ1, ALDH2, GLA, SFXN3, ASNS, PRDX6, ADA, MTHFD2, MANEAL, HEXA, PNPLA6, NEU1, TMLHE, FAHD1, PAICS, PYROXD1, TPCN2, B3GALT4, PTGR1, MFNG, NDUFA12, DPAGT1, COX4I2, ACSS1, PIGF, PLCH2, ORAI1, MINPP1, HSD11B1L, KCNJ15, KCTD20, FAH, ADK, LPIN2, GDE1, TXNRD1, DAD1, CSAD, HVCN1, GSTP1, AGA, COXFA4, ACOX3, LPIN1, PLA2G6, VDAC1, ATP13A1, PCTP, PNPLA4, SLC44A2, PLA2G4C, CYP27A1, SLC26A9, CTH, MPI, AHCYL2, PI4KB, PIP5K1C, FOXRED2, FUT2, ISCA2, MANBAL, TRPV2, SLC25A42, CA12, PGK1, MICAL1, MME, HAAO, ALG5, ATP6V1E1, GPI, GAPDH, ARSI, NDUFB3, COMT, GLRX5, PIK3R5, HADHA, STAR, CLCN6, CPT1C, PIK3R3, AGPS, SOD1, COX6B2, CACNA2D3, CHPF, MTHFR, PGAM1, MSRB2, HPRT1, GATM, ENTPD4, HS3ST1, GSTO1, CYP27B1, SLC25A5, PRPS1, SLC7A11, NDUFB5, STARD3NL, ALG2, SLC25A39, CHIT1, ENO1, INMT, HSD3B7, DHRS7, INPP5D, DCTD, ALG3, SLC35D2, GPT, NQO1, ATP6V0E1, PFKM, PIK3C2B, CYCS, AKR1C3, ATP6V1G1, COQ9, ATP2A3, NAT10, ISCA1, DOLK, NSDHL, SLC25A17, SLC16A3, SDHB, CLIC1, INPP1, ADSL, HSD17B12, ELOVL6, AASDHPPT, INPP5B, ETNK1, HK1, LDHA, NAGK, PLCB2, FDX1, ACAA1, ARSJ, DDOST, HEXB, SPR, AQP1, DGKQ, GALNT7, ESD, FUCA1, OGFOD1, PTGES3, ALDOA, MTHFS, MMADHC, ENTPD1, PYGL, FADS3, GOT2, CSGALNACT1, NME2, ETFA, NDUFAF2, ALDH16A1, NT5E, ACSL3, UPRT, SLC6A6, SLC39A11, ITPR1, SDR42E1, THEM5, NUDT15, GNPDA1, PFKP, G6PD, COX7A2L, ATP6AP1, RDH10, GALM, LIPE, SLC25A10, UAP1, RDH13, HIBADH, ST6GALNAC1, PHYH, SQLE, SLC7A5, CLCN7, ABCC10, PTDSS1, D2HGDH, SLC38A7, ITPKB, HCN3, ECHDC2, PLCXD1, PLCG2, PKD1, DDAH2, GMPPB, SLC2A9, DPYSL2, SLCO2A1, SMPD3, TKT, GALE, PAOX, INPP5J, PLCB3, SLC20A1, MTHFD1L, ME1, ABCB8, HGSNAT, SLC35F2, LYZ, HS3ST6, PTGDS, SMS, RFK, SPHK2, AMPD3, MGAT3, ACSF3, VDAC2, IP6K1, ABCE1, NPR1, SLC26A11

Column: mmc1.xlsx-Table_S7-Supplementary_Table_S7_The_17_metabolism_associated_genes_used_for_prognosis_signature
Genes (17): PNPLA4, CACNA1A, HS3ST1, ATP6V0E1, ELOVL6, PIGP, STAR, HK1, NAT10, SLC25A45, DAD1, ABCB8, CSGALNACT1, PFKM, ST6GALNAC1, GLYCTK, C1GALT1
